Paper: PMC13792836
Gene lists read by software from the paper's tables and supplementary files (Rummagene). Names were converted to human gene symbols, whatever the organism studied; row order is not kept.

Column: btag815_supplementary_data.pdf-1-Gene_name; btag815_supplementary_data.pdf-5-Gene_name; btag815_supplementary_data.pdf-6-Gene_name; btag815_supplementary_data.pdf-7-Gene_name
Genes (30): DNM1L, PBX4, POLD2, MCM8, RGS22, RUMY2, HDIP1, IQSEC2, MEIOB, FSD1L, TMCO4, PRSS22, TTC36, GLTP, SGMS2, ZNF524, PCSK1N, SETX, LDHC, OPN1MW2, CNGB1, SLC9A1, CTDP1, ADGRG6, LMTK1, SLC25A45, RUMY3, GNAI1, SEC22A, GPATCH11

Column: btag815_supplementary_data.pdf-3-Gene_name; btag815_supplementary_data.pdf-10-SEC22A
Genes (6): SLC9A1, ZNF524, TTC36, PBX4, SEC22A, RGS22
